Gene lists read by software from the paper's tables and supplementary files (Rummagene). Names were converted to human gene symbols, whatever the organism studied; row order is not kept.

Genes (851): ABCC9, ABL2, ABR, ACAN, ACAT2, ACKR4, ACTA1, ACVRL1, ADAM15, ADAMTS1, ADAMTS4, ADAP2, ADCY4, ADD3, ADGRF5, ADGRG1, ADGRG6, ADGRL2, ADGRL4, ADH1B, ADIRF, ADM, ADSS1, AGO2, AGPAT5, AGT, AHNAK2, AIF1, AIF1L, AJUBA, AKR1C3, AKR7A2, ALDH1A2, ALDOA, ALDOC, ALPK2, AMER2, AMPH, ANGPT1, ANGPTL4, ANK3, ANKRD1, ANKRD37, ANOS1, ANPEP, ANTXR1, APBA2, APBB2, APCDD1L, APOL1, APOL3, AQP1, ARHGAP4, ARHGEF15, ARHGEF28, ARL1, ARL15, ARL2BP, ARL4C, ARL6IP1, ARL6IP4, ARLN, ARPC1B, ASAP2, ATF3, ATP10A, ATP11B, ATP1A1, ATP2A3, ATP5F1A, ATP6AP1, ATP6V0B, ATP8B4, ATXN7, B3GNT2, BAMBI, BCAT1, BCHE, BCR, BEX1, BGN, BHLHE40, BMP2, BMP6, BMPER, BMPR1B, BMPR2, BMX, BNC2, BNIP3, BST2, BTG2, C19orf33, C1orf21, C2CD2, C3, C3AR1, C5orf46, C7, CA12, CALCRL, CAMKK1, CASQ2, CAVIN2, CBLN2, CCDC102B, CCDC146, CCDC80, CCDC85B, CCL18, CCL3, CCL8, CCN1, CCN4, CCN5, CCND1, CD109, CD14, CD200, CD34, CD40, CD55, CD74, CD93, CD99, CDH1, CDH13, CDH23, CDH5, CDH6, CDK4, CDKN1C, CELF2, CENPU, CERS2, CERS6, CFAP96, CFH, CFI, CGNL1, CHN1, CHSY1, CHSY3, CLDN5, CLEC14A, CLTA, CLU, CMIP, CMTM8, CNKSR3, CNNM2, CNR1, CNTN3, CNTN4, COL11A1, COL12A1, COL13A1, COL18A1, COL1A1, COL21A1, COL23A1, COL4A6, COL5A1, COL5A2, COL9A3, CORO2B, COXFA4L2, CPAMD8, CPE, CPEB2, CPNE2, CPVL, CPXM2, CRIM1, CRIP1, CRTAC1, CRYAB, CRYM, CSF1R, CSF2RB, CSGALNACT1, CSRNP1, CTHRC1, CTNNA1, CTNNAL1, CTSH, CUBN, CX3CR1, CXCL12, CXCL14, CXCL8, CXCR4, CYB561, CYB5R2, CYBRD1, CYP1B1, CYRIA, DCLK2, DDIT4, DDX60, DENND11, DENND2D, DEPP1, DHCR24, DIPK1B, DKK2, DLK1, DLL1, DMKN, DOCK10, DPEP2, DRAM1, DSG2, DSP, DTX3L, DTX4, DUSP2, DUSP26, DUSP5, DYNLT5, DYSF, ECE1, ECSCR, EDN1, EDN3, EDNRB, EEF1A1, EEF1G, EEF2, EFEMP1, EFHC2, EFNA1, EFNA5, EFNB2, EFR3B, EGFL7, EGLN3, EGR1, EGR2, EIF3H, EIF3I, EIF3L, EIF4EBP1, EMCN, EMILIN2, EMP1, EMP2, ENC1, ENG, ENO1, ENO2, ENO3, ENPEP, EPB41L3, EPDR1, EPHA4, EPS8, ESM1, ETS1, EVA1B, EVA1C, EXT1, F5, FADS1, FAM107A, FAM131B, FAM13C, FAM171A1, FAM43A, FAP, FAT3, FBLN1, FBLN2, FBLN5, FCGBP, FCGR1A, FCGR2B, FCGR3B, FCSK, FDPS, FGD5, FGF1, FGF18, FKBP10, FKBP7, FLT1, FMOD, FN1, FNDC1, FOS, FOSB, FOXC1, FOXC2, FOXS1, FPR1, FREM1, FRMD3, FRMD4A, FRMD4B, FRZB, FST, FSTL1, FUT8, FXYD5, FYB1, FZD2, FZD3, GABRB3, GALNT12, GALNT17, GAPDH, GASK1B, GBP3, GBP4, GCH1, GEM, GIMAP4, GIMAP6, GIMAP7, GIMAP8, GJA1, GJA5, GLCE, GLIS3, GNA14, GNAI2, GPAT3, GPNMB, GPR146, GPR183, GPRC5B, GPX3, GRB14, GRHL1, GRIP1, GSTO1, H4C12, HBEGF, HECW2, HEG1, HES4, HIP1R, HK2, HLA-DMA, HLA-DMB, HLA-DOA, HLA-DPA1, HLA-DPB1, HLA-DQA1, HLA-DQB1, HLA-DRA, HLA-DRB1, HLA-E, HMGA2, HMGCR, HNRNPF, HOXB2, HOXD10, HPCAL1, HS6ST1, HSD17B12, HSPA5, HSPA8, HSPB3, HTRA1, HTRA3, ICAM2, ID4, IER2, IFI27, IFI30, IFI44L, IFITM1, IFITM2, IFITM3, IGDCC4, IGF2BP2, IGFBP2, IGFBP3, IGFBP4, IGFBP6, IL1R2, IL3RA, IMP3, INHBB, INPP4B, INSIG1, IQGAP1, IRF8, IRS2, ITGA4, ITGA6, ITIH5, ITM2A, ITPR2, JAG1, JAG2, JAK2, JUN, KCNAB1, KCNJ2, KCNK3, KCNK6, KCNS3, KCTD12, KDELR3, KIF21A, KITLG, KLF3, KLF4, KLF6, KLHL4, KLHL5, KLRC1, KRT17, KRT7, LAMA1, LAPTM4A, LAPTM5, LBH, LDLR, LEPR, LEPROTL1, LGALS3BP, LGALSL, LGMN, LHX6, LIFR, LILRB4, LMCD1, LMO2, LOX, LPAR1, LPCAT2, LRRC17, LST1, LTBP4, LTC4S, LY96, LYSET, MAFB, MAGED2, MAGT1, MAOB, MAP2, MAP3K7CL, MAPK10, MAPK4, MAPRE2, MCTP1, MDK, MECOM, MEDAG, MEF2C, MEGF6, MEST, MEX3D, MFAP2, MFAP3L, MFAP5, MFNG, MFSD6, MGAT4B, MGLL, MGMT, MGP, MICAL3, MIF, MLKL, MMP2, MMRN1, MMRN2, MNDA, MOB3B, MPEG1, MPZL2, MRC2, MRPL43, MS4A6A, MS4A7, MSMO1, MSR1, MSX2, MT-CO3, MT-ND1, MTHFD2, MTUS1, MXRA5, MYCT1, MYO10, MYO1D, MYZAP, N4BP2L2, NADK2, NALCN, NALF1, NAV1, NDRG1, NDRG4, NFKBIZ, NFYB, NLRC5, NMU, NOTCH4, NOX4, NPDC1, NPLOC4, NPNT, NPR3, NPTN, NPTX2, NR4A1, NRG1, NRIP2, NRK, NRN1, NTM, NTN4, NTRK2, NUCKS1, NUP160, OCIAD2, ODAM, OGN, OLFML2B, OPCML, OR51E1, OTC, P2RX1, P2RY14, PADI2, PALMD, PAM, PAPPA, PAPSS2, PARM1, PCDH10, PCDH7, PCLAF, PCP4, PDE2A, PDE4B, PDE5A, PDE7B, PDE8B, PDGFA, PDGFB, PDIA6, PDK1, PDLIM3, PEAR1, PECAM1, PEG3, PFN2, PGAM1, PGF, PGK1, PGM2L1, PGR, PGRMC2, PHB2, PHLDA1, PHPT1, PIEZO1, PIK3R3, PIK3R5, PKM, PLA2G2A, PLA2G4A, PLAG1, PLAT, PLCB1, PLEKHH2, PLOD1, PLOD2, PLP1, PLSCR4, PLVAP, PLXDC1, PLXND1, PMEPA1, PNP, PODXL, POGLUT2, POLR1D, POSTN, PPFIBP2, PPP1R9A, PPP2R1A, PRC1, PRCP, PRDX2, PRELP, PRKCA, PRKCE, PRKCH, PRLR, PRMT1, PROC, PROCR, PROM1, PRSS12, PRSS35, PSAT1, PTGDS, PTGES, PTGES3, PTGS1, PTN, PTPRB, PTPRC, PTPRG, PTPRJ, PTPRR, PTPRZ1, PTTG1IP, PURG, PWWP3B, QPCT, QSOX1, RAB3C, RAB40A, RAB6A, RAB9B, RAC1, RAMP2, RANBP1, RAPGEF5, RAPGEF6, RASIP1, RBM20, RBP1, RCAN2, RDH10, REEP5, RFTN2, RFX2, RGS2, RGS3, RGS5, RHEB, RHOJ, RILPL2, RIPK3, RIPK4, RNASE1, RNASE6, RNF144B, ROBO4, RPE65, RPL18, RPL18A, RPS15A, RPS6KA2, RPS6KA5, RSPO3, RTN1, RUBCNL, RXFP1, RYR3, S100A10, S100A16, S100A4, S100A9, S1PR1, S1PR5, SAMD11, SAMD5, SAMD9L, SAMHD1, SAMSN1, SARAF, SASH3, SAT1, SC5D, SCD, SEL1L3, SEMA3F, SEMA3G, SEMA5A, SERPINB9, SERPINE1, SERPINE2, SERTAD4, SFRP1, SFRP5, SGIP1, SH3BGRL2, SH3BP2, SH3BP4, SH3GL3, SHC4, SHE, SHISA3, SHMT2, SHROOM2, SHROOM4, SLBP, SLC16A14, SLC16A3, SLC16A4, SLC1A1, SLC1A4, SLC22A4, SLC25A6, SLC26A7, SLC29A1, SLC2A1, SLC2A6, SLC35G2, SLC36A4, SLC40A1, SLC43A3, SLC6A1, SLC6A6, SLC6A8, SLCO2A1, SLCO2B1, SLCO3A1, SLIT3, SLMAP, SMARCE1, SMC6, SMIM3, SNAI2, SNRK, SNRPB, SNTB1, SNX18, SNX25, SORL1, SOX11, SOX17, SOX18, SOX2, SOX4, SPARC, SPINK1, SPINT2, SPOCK1, SPP1, SPRY1, SQLE, ST8SIA4, STC2, STEAP2, STMN1, STOM, STXBP5, SUGCT, SULF1, SULF2, SULT1E1, SVIP, SYNC, SYNDIG1, SYNPO2, TACR1, TAFA5, TAGLN2, TAL1, TAMALIN, TASP1, TBCD, TBX1, TCEA3, TCEAL7, TEF, TEK, TEX30, TFPI, TGFBI, TGFBR3, THBD, THBS2, THEMIS2, TIPE3, TLR2, TM4SF1, TM6SF1, TMBIM6, TMED3, TMEM100, TMEM130, TMEM150C, TMEM200C, TMEM204, TMEM88, TMEM98, TMSB15A, TMTC1, TMTC2, TNC, TNFAIP6, TNFRSF10B, TNFRSF10D, TNFRSF11B, TNFRSF19, TNFSF10, TNNT3, TNS3, TOP2A, TOX, TOX2, TPD52L1, TPX2, TRAF5, TREM2, TRIB1, TRIL, TRIM22, TRIM29, TRIM36, TRNP1, TRPC3, TRPV1, TTC39C, TWIST1, TXNDC12, TXNRD2, TYMS, TYROBP, UACA, UBE2C, UBE2I, UBXN8, UCP2, VAMP5, VANGL1, VANGL2, VASH1, VAT1, VCAM1, VCAN, VEGFA, VIPR2, VOPP1, VPS13A, VWF, WFDC2, WLS, WSB2, XAF1, YWHAB, ZBTB18, ZC3HAV1, ZFP36, ZFTA, ZNF365, ZNF532, ZNF703
Column: elife-60683-supp1.xlsx-Sheet1-Unnamed_6
Caption: Microarray comparison of transcriptome of the human umbilical artery and vein

Genes (254): ACAN, ADAM12, ADAM23, ADAMTS2, ADCY4, ADGRF5, ADGRG6, ADGRL3, AGL, AHCYL1, AK3, ALPK2, ANGPTL1, ANKRD37, ANKRD52, ANKRD6, ANO2, ANOS1, AP3M2, ARHGAP18, ARHGAP31, ARRDC3, ASAP2, AXIN2, BGN, BHLHE40, BNIP3, C1S, C5orf46, CACNA1C, CALCRL, CASP2, CCDC102B, CCND1, CD34, CD55, CD93, CDH5, CDH6, CFH, CHRDL1, CHRDL2, CNNM2, CNTN1, COL18A1, COL5A1, CPPED1, CSGALNACT1, CST2, CXCL12, DARS1, DAZL, DCLK2, DCN, DEPTOR, DHRS3, DKK2, DNALI1, DOCK10, DPT, ECM2, EDN1, EFCAB13, ELN, ENG, ENOX1, ENPEP, ERG, F13A1, F2R, F3, FABP3, FAM111A, FAM25A, FAXC, FBXL4, FCGBP, FGFR2, FHL5, FIBIN, FKBP10, FKBP5, FN1, FNDC1, FOLR2, FOXC1, FOXC2, FOXL1, FREM1, FTL, FXYD5, FZD4, GARRE1, GBE1, GEM, GOLGA8J, GOLGA8Q, GPC3, GPR34, GPX3, HAAO, HEG1, HIPK2, HMCN1, HSD17B6, ID1, IFI6, IGFBP2, IGHMBP2, ILF3, INPP4B, IRS1, ISYNA1, ITGA11, ITPR2, JAG1, JPT1, KCTD3, KIAA1671, KPNA3, LIFR, LIMS1, LMO3, LPAR1, LRRC32, LTBP4, LUM, LYPD6, MAF, MAN1A1, MAP2, MAP3K5, MAP3K8, MAPRE2, MEF2C, MFAP5, MGP, MICAL2, MMP16, MMP2, MPZL2, MTERF2, MTHFD1L, MYH10, MYO1D, NCKAP1L, NLRP1, NOTCH3, NPR3, NT5E, NTRK2, OGN, OLFML2B, OR51C1, OR51E1, OR5B3, OR5M1, OR7C1, P2RY14, PALMD, PAPSS2, PARP12, PAWR, PCDH1, PDE5A, PDE7B, PDK4, PIK3R1, PLOD2, PLPP3, PLS3, PLSCR4, PLVAP, PLXNA2, PLXNA4, PLXND1, PMEPA1, POGLUT2, POLR2A, PRLR, PTAR1, PTPRB, PTPRG, PTPRQ, RAB15, RAMP2, RANBP3L, RAP1A, RCC2, RFTN2, RGS2, RHOJ, RRBP1, RXFP1, SASH1, SELP, SEMA5A, SERPINF1, SGIP1, SINHCAF, SLC15A2, SLC16A1, SLC16A4, SLC22A3, SLC29A1, SLC38A1, SLC6A1, SLCO2A1, SMAD6, SMC6, SMURF1, SOD1, SPARC, SPARCL1, SPON1, SPP1, SPRY4, SPTAN1, SPTB, SPTSSA, SSH1, SULF1, SYNGR2, SYNJ2, TANC2, TBX18, TEK, TFPI, TGFB1, THBS2, TM4SF1, TMEM130, TMEM45A, TMTC2, TMX4, TNMD, TPX2, TRPC4AP, TSPYL4, UACA, UBAP1, UNC13B, VASH1, VCAM1, VCAN, VGLL2, VWF, WARS1, XAF1, ZC3H12B, ZDHHC9, ZNF280D, ZNF518B, ZNF600
Column: elife-60683-supp2.xlsx-Apte_Inside_vs_Outside_grouped-Unnamed_6
Caption: Microarray comparison of the transcriptome of the inner umbilical artery tunica media with the outer umbilical artery tunica media

Paper: PMC7529456
